Paper: PMC12665576
Gene lists read by software from the paper's tables and supplementary files (Rummagene). Names were converted to human gene symbols, whatever the organism studied; row order is not kept.

Column: fimmu-16-1673072.nxml-Table_4-Marker; fimmu-16-1673072.nxml-Table_5-Marker
Genes (9): CD14, CD28, CD4, CD69, CD80, CD86, CD8A, TLR2, TLR4

Column: fimmu-16-1673072.nxml-Table_6-Leukocyte_subset
Genes (5): CD69, CD80, CD86, TLR2, TLR4

Column: DataSheet1.pdf-0-Unnamed_2
Genes (6): CD28, CD40, CD69, CD86, TLR2, TLR4
